Paper: PMC12036474
Source: Rummagene, which extracts columns of genes from supplementary tables. Genes are given as human symbols even where the study used another organism, and not in the table's order.

Column: nihpp-rs4921127v1.nxml-Table_1-Gene_product_function
Genes (10): DDC, SNCAIP, AKR1D1, WNT7B, SNCA, TBX19, MARCHF11, SLIT2, SMOC2, CDH9
